Paper: PMC11528511
Gene lists read by software from the paper's tables and supplementary files (Rummagene). Names were converted to human gene symbols, whatever the organism studied; row order is not kept.

Column: pkae091.nxml-Table_1-Factor
Genes (7): CTLA4 CD80 ITGAE FOXP3 CD8A CD4 CD28
